Paper: PMC10772639
Gene lists read by software from the paper's tables and supplementary files (Rummagene). Names were converted to human gene symbols, whatever the organism studied; row order is not kept.

Column: mmc3.docx-0-Supplementary_Table_3_Pathogenicity_scores_of_different_tools_used_for_the_variants_of_family_A; mmc2.docx-0-Supplementary_Table_2_Rare_variants_extracted_from_exome_data_of_family_A
Caption: Multimedia component 3
Genes (5): VWF, CABP2, TMEM126B, LTBP3, KDM3A
